Gene lists read by software from the paper's tables and supplementary files (Rummagene). Names were converted to human gene symbols, whatever the organism studied; row order is not kept.

Genes (9): MSH5, MSH6, MSH2, MLH1, MSH4, PMS2, MSH3, MLH3, PMS1
Column: ijbsv18p2821.nxml--Gene_name
Caption: Correlation between MMR genes and clinical characteristics in human cancerMSH2MSH3MSH4MSH5MSH6MLH1MLH3PMS2PMS1

Paper: PMC9066103
